Paper: PMC11430497
Gene lists read by software from the paper's tables and supplementary files (Rummagene). Names were converted to human gene symbols, whatever the organism studied; row order is not kept.

Column: biomedicines-12-02132.nxml-Table_1-Protein_IDs
Genes (30): CLP1, C2, CFB, SAA4, C9, POLR3H, APCS, GBP2, CD9, PGLYRP2, C3, SERPING1, C5, ITIH2, F10, C1QC, ITIH1, ORM1, ORM2, C1S, CCN1, TF, CFH, APOA2, RPL29, SERPINA1, C1QB, SERPINA3, SERPINC1, APOH
